Gene lists read by software from the paper's tables and supplementary files (Rummagene). Names were converted to human gene symbols, whatever the organism studied; row order is not kept.

Genes (286): AASS ABCA3 ABCC1 ABCC10 ABCC11 ABCC4 ABCC5 ABCC6 ABCC8 ABCC9 ABL1 ACVR1B AFM AKT1 AMN APLP1 APOBEC1 APOC3 APOH AR ASGR2 ATP6V1C1 AURKC BAAT BCAT1 BCL2 BRD8 BTK C1QC CA2 CALB1 CASP9 CASR CBLIF CCL2 CCL8 CCR4 CCR5 CDK1 CDK2 CFTR CHEK1 CHRM1 CHRM2 CHRM5 CLEC3B CLEC4E CLU COX17 COX4I1 COX5A COX5B COX6A2 COX6B1 COX6C COX7A1 COX7B COX7C COX8A COXFA4L2 CPA1 CPB2 CPE CPN1 CR2 CSF1R CSK CSNK2A1 CSNK2A2 CTDSP1 CTSA CUBN CXCL10 CXCL12 CXCR1 CXCR4 CYCS CYP1A1 CYP27A1 CYP2A6 CYP2R1 CYP3A4 DCLK2 DGKA DGKZ EDNRA EGFR EGLN1 EGLN2 EGLN3 EIF2AK2 EIF2AK4 EIF6 ENO1 ERBB2 ERBB3 ERBB4 ERN1 F10 F2 F5 F9 FCGR2C FDXR FER FES FFAR1 FGFR1 FGFR3 FGFR4 FGR FLT1 FLT4 FOS FYN GABRR1 GANC GATB GC GFER GGCX GLRX2 GPC1 GPD1 GPER1 GPRC5A GRM3 GUCY2C H2BC4 HCRTR1 HINT1 HM13 HSD17B7 HSPG2 HTR2A HTR3C ITGAV ITGAX JUN KCNC1 KCNC2 KCNC3 KDR KIT KRT1 KYAT1 KYAT3 LCK LDHC LIAS LRAT LRP10 LTC4S LTF LYZ MAP3K9 MAP4K2 MAPK10 MAPK8 MAPK8IP1 MAPK9 MAPT MARK1 MARK3 MATK MERTK MET MMACHC MMP2 MMP9 MOCOS MPL MR1 MRC1 MSMO1 MT-CO1 MT-CO2 MT-CO3 MT-CYB MTHFD1 MTR MTRR MUC1 MYC MYLK3 NDP NME2 NOLC1 NPR2 NPR3 NQO1 NQO2 NR3C1 NR3C2 NSDHL NTRK2 NTRK3 OPRM1 PAM PDGFRA PDGFRB PDPK1 PDXK PF4 PGR PIK3CA PKN1 PKN2 PLK1 PPARA PPARD PPARG PPBP PPIF PPP2CA PREP PRKAB1 PRKACA PRKACB PRKCB PRKCD PRKCE PRKCI PRKCQ PRKD1 PRKDC PROC PROCR PROS1 PRRT2 RACK1 RAF1 RBL2 RCL1 RELA RET RETSAT RFK RHCG ROS1 RPE65 RPS6KA4 S100A12 S100A8 S100A9 S100G SCARB1 SDHC SEC14L2 SERPINA4 SERPINA5 SERPINB3 SERPINE1 SFPQ SH2B3 SIRT5 SLC23A1 SLC23A2 SLCO1B1 SMPD3 SPTLC1 SPTLC2 SPTLC3 SRC STRA6 STS TAOK2 TCN1 TFRC TGM2 THBD THRA THRB TNNC1 TNNC2 TOP2A TOP2B TRDMT1 TTLL3 TTPAL UGT1A10 UGT1A3 VDR VKORC1L1 YES1 YWHAB
Column: table1.xlsx-Sheet1-Known_therapeutic_targets_collected_from_Drug_Bank
Caption: Click here for additional data file

Genes (47): ABCB1 ACP1 AR ATP1A1 ATP2A1 ATP6AP1 CA1 CA2 CA4 CA9 CDC25B CXCR1 DUSP3 EGLN1 EGLN2 F2RL1 FOLH1 GGH GSK3B GSTM1 IARS1 JUN KCNA3 KDM3A KDM5C KDM6B PDCD4 PDE4D PGR PPARG PRKCA PRKCB PRKCD PRKCE PRKCG PRKCH PRKCQ PTGS2 PTPN1 PTPN2 RORC RPS6KA5 STAT3 TERT TRPV4 TTL VAV1
Column: table1.xlsx-Sheet1-Known_therapeutic_targets_collected_from_SwissTargetPrediction
Caption: Click here for additional data file

Genes (323): AASS ABCA3 ABCB1 ABCC1 ABCC10 ABCC11 ABCC4 ABCC5 ABCC6 ABCC8 ABCC9 ABL1 ACP1 ACVR1B AFM AKT1 AMN APLP1 APOBEC1 APOC3 APOH AR ASGR2 ATP1A1 ATP2A1 ATP6AP1 ATP6V1C1 AURKC BAAT BCAT1 BCL2 BRD8 BTK C1QC CA1 CA2 CA4 CA9 CALB1 CASP9 CASR CBLIF CCL2 CCL8 CCR4 CCR5 CDC25B CDK1 CDK2 CFTR CHEK1 CHRM1 CHRM2 CHRM5 CLEC3B CLEC4E CLU COX17 COX4I1 COX5A COX5B COX6A2 COX6B1 COX6C COX7A1 COX7B COX7C COX8A COXFA4L2 CPA1 CPB2 CPE CPN1 CR2 CSF1R CSK CSNK2A1 CSNK2A2 CTDSP1 CTSA CUBN CXCL10 CXCL12 CXCR1 CXCR4 CYCS CYP1A1 CYP27A1 CYP2A6 CYP2R1 CYP3A4 DCLK2 DGKA DGKZ DUSP3 EDNRA EGFR EGLN1 EGLN2 EGLN3 EIF2AK2 EIF2AK4 EIF6 ENO1 ERBB2 ERBB3 ERBB4 ERN1 F10 F2 F2RL1 F5 F9 FCGR2C FDXR FER FES FFAR1 FGFR1 FGFR3 FGFR4 FGR FLT1 FLT4 FOLH1 FOS FYN GABRA1 GABRR1 GANC GATB GC GFER GGCX GGH GLRX2 GPC1 GPD1 GPER1 GPRC5A GRM3 GSK3B GSTM1 GUCY2C H2BC4 HCRTR1 HINT1 HM13 HSD17B7 HSPG2 HTR2A HTR3C IARS1 ITGAV ITGAX JUN KCNA3 KCNC1 KCNC2 KCNC3 KDM3A KDM5C KDM6B KDR KIT KRT1 KYAT1 KYAT3 LCK LDHC LIAS LRAT LRP10 LTC4S LTF LYZ MAP3K9 MAP4K2 MAPK10 MAPK8 MAPK8IP1 MAPK9 MAPT MARK1 MARK3 MATK MERTK MET MMACHC MMP2 MMP9 MOCOS MPL MR1 MRC1 MSMO1 MT-CO1 MT-CO2 MT-CO3 MT-CYB MTHFD1 MTR MTRR MUC1 MYC MYLK3 NDP NME2 NOLC1 NPR2 NPR3 NQO1 NQO2 NR3C1 NR3C2 NSDHL NTRK2 NTRK3 OPRM1 PAM PDCD4 PDE4D PDGFRA PDGFRB PDPK1 PDXK PF4 PGR PIK3CA PKN1 PKN2 PLK1 PPARA PPARD PPARG PPBP PPIF PPP2CA PREP PRKAB1 PRKACA PRKACB PRKCA PRKCB PRKCD PRKCE PRKCG PRKCH PRKCI PRKCQ PRKD1 PRKDC PROC PROCR PROS1 PRRT2 PTGS1 PTGS2 PTPN1 PTPN2 RACK1 RAF1 RBL2 RCL1 RELA RET RETSAT RFK RHCG RORC ROS1 RPE65 RPS6KA4 RPS6KA5 S100A12 S100A8 S100A9 S100G SCARB1 SDHC SEC14L2 SERPINA4 SERPINA5 SERPINB3 SERPINE1 SFPQ SH2B3 SIRT5 SLC23A1 SLC23A2 SLCO1B1 SMPD3 SPTLC1 SPTLC2 SPTLC3 SRC STAT3 STRA6 STS TAOK2 TCN1 TERT TFRC TGM2 THBD THRA THRB TNNC1 TNNC2 TOP2A TOP2B TRDMT1 TRPV4 TTL TTLL3 TTPAL UGT1A10 UGT1A3 VAV1 VDR VKORC1L1 YES1 YWHAB
Column: table1.xlsx-Sheet1-Total_known_therapeutic_targets_of_vitamin_c_after_eliminating_the_redundancy
Caption: Click here for additional data file

Genes (355): AAAS ABCA1 ABCC6 ACADM ACADS ACE2 ACTC1 ADAM10 ADAMTSL2 ADAP2 ADK ADM ADM2 ADRB1 ADRB2 AGTR1 AGTR2 AIP ALDH18A1 ALDH2 ALOX5 ANGPTL3 ANKS6 APELA APOA1 APOB APOBR AR ARID5A ARMS2 ARRB1 ASIP ATE1 ATP5F1C ATP6V1A ATP6V1E1 B3GAT3 B4GALT7 BANF1 BCAR1 BDKRB2 BGN BMP1 BRIP1 CAPN10 CAPNS1 CAV1 CBS CCM2 CD36 CD40 CD40LG CD47 CELF2 CETP CFAP418 CFAP53 CFC1 CFH CHD7 CHRD CHRNA3 CHTOP CITED2 CMKLR1 COL15A1 COL18A1 COL1A1 COL1A2 COL21A1 COL2A1 COL3A1 COL4A1 CPS1 CRH CRHR2 CRKL CRYAB CSRP3 CX3CR1 CYBA CYP17A1 CYP19A1 CYP21A2 DAND5 DBH DES DOCK6 DRD3 DST DYNLL1 EBP EDN1 EFEMP2 EGFL7 ELN ELOVL4 ENPP1 EPHB4 EPHB6 EPOR ERCC3 ESS2 ESX1 EVC EVC2 F2 FABP2 FABP4 FADD FADS1 FBN1 FBN2 FBXW7 FGA FGB FGD6 FGF1 FGFR3 FGG FLT4 FMO3 FOLH1 FOXC1 FOXC2 FOXF1 FOXO3 FUT2 GAS6 GATA4 GBA1 GCKR GDF1 GDF15 GH1 GHRHR GJA1 GLA GOT1 GP1BA GPC3 GPD1 GPX1 GTF2I GUSB HABP2 HBG2 HCCS HCN4 HEG1 HEY1 HMCN1 HMGCR HNRNPA1 HOXA1 HSD11B1 HSD17B7 HTR2B ICAM1 IFNA1 IFT140 IGF1 IGF2 IGFBP7 IL10 IL11 IL4 IL6R INS INSR INVS IQCE IRS1 ISL1 ITGB1 ITGB3 ITPR2 JAG1 KAT6A KCNH2 KCNJ11 KCNJ2 KCNJ4 KCNMA1 KCNQ1 KIDINS220 KISS1R KLF2 KLF5 KLK1 LAMA4 LDLR LDLRAP1 LEP LIAS LIFR LIMA1 LIMK1 LIPC LIPG LPL LTBP2 LTBP3 LTBP4 MAP3K3 MAPK14 MAPK7 MAS1 MBL2 MEOX2 MESP1 MFN2 MKKS MKRN3 MMP3 MMP9 MRTFB MT-CO1 MTHFR MTNR1B MYH11 MYH7 MYPN NAA10 NAT8 NCOA3 NDUFA2 NEDD4L NEK8 NF1 NKX2-5 NLN NODAL NOTCH1 NOTCH2 NPHP3 NPPA NPPC NPR1 NPY NPY1R NR1H2 NR1H3 NR3C1 NR3C2 NRP1 NSD1 NSD2 NTF3 ODAD2 OLR1 OTUD6B OXT PAPPA PCSK9 PDGFB PIAS4 PIGN PIK3CG PKD1 PKD2 PLA2G7 PLEKHA1 PLXND1 PNPLA2 POMT2 POU1F1 PPARGC1A PRDX2 PRKCH PRKG1 PRRX1 PSEN2 PTEN PTGER1 PTGIR PTGIS PTGS2 PTPRB RERE RET RETN RIT1 S1PR1 S1PR2 SAA1 SCARB1 SCD SCN1B SCN2B SCNN1B SDHA SELENOS SELP SEMA3C SEPTIN8 SERPINE1 SF3B2 SH3PXD2B SIN3A SKI SLC16A9 SLC2A10 SLC2A9 SLC6A2 SMAD3 SMAD4 SMAD6 SOX18 SPRY1 SST TAC4 TAFAZZIN TBX2 TBX20 TBXA2R TBXAS1 TENT5A TET2 TFAP2B TGFB3 TGFBR1 TGFBR2 TH THBD THOP1 THRA TLL1 TMEM88 TNFRSF11B TNNT2 TRIM72 TRNT1 TSTD1 TTN TUBB1 TYMS UCN3 UCP2 UGT1A1 UQCRC2 USP16 USP8 UTS2 UTS2R VAV3 VCL VEGFA VLDLR VPS54 WASF2 WASHC5 WFS1 WT1 XPNPEP2
Column: table2.xlsx-Sheet1-Known_therapeutic_targets_collected_from_OMIM
Caption: Click here for additional data file

Genes (76): ACE ACSL3 ACSL4 ADRA1A ADRA1B ADRA1D ADRA2B ADRB1 ADRB2 ADRB3 ALOX5AP CA1 CA12 CA14 CA2 CA3 CA4 CA5A CA5B CA6 CA7 CA9 CACNA1C CHRM1 CHRM2 CHRNA2 CSNK2A1 ESR1 F2R FADS1 FFAR1 GABRA1 GABRA2 GABRA3 GABRA4 GABRA5 GABRA6 GABRB1 GABRB2 GABRB3 GABRD GABRE GABRG1 GABRG2 GABRG3 GABRP GABRQ GLRA1 HMGCR HTR2C MAPK11 MAPK12 MAPK13 MAPK14 MME NCOA1 NOS2 NOS3 NR1I2 NR3C1 P2RY12 PLA2G2A PPARA PPARD PPARG PRKACA PRKCA PRKCB PTGS1 PTGS2 SLC6A2 SLC6A4 SLC8A1 SQLE SYK TRPV1
Column: table2.xlsx-Sheet1-Known_therapeutic_targets_collected_from_Drugbank
Caption: Click here for additional data file

Genes (353): ABCA1 ABCA4 ABCB1 ABCC8 ABCC9 ACE ACP5 ACTA2 ACTC1 ADA ADAM17 ADIPOQ ADRB2 AGL AGT AGTR1 AIRE AKT1 ALB ANK2 APOA1 APOA5 APOB APOC3 APOE APP AR ARSA ATM ATP7B B2M BAG3 BCHE BCL2 BDNF BMP2 BMPR2 BRAF BRCA1 BRCA2 BSCL2 C3 CACNA1C CASP8 CASR CAT CAV1 CAV3 CBS CCL2 CCN2 CCND1 CCR5 CCR6 CD28 CD36 CD40 CD40LG CDH1 CDKN2A CEP290 CETP CFH CFTR COG2 COL1A1 COL1A2 COL2A1 COL3A1 COL4A1 COL5A1 COL5A2 COMT CP CRP CRYAA CRYAB CST3 CTLA4 CTNNB1 CTSD CXCL12 CXCL8 CYBA CYBB CYP11B2 CYP17A1 DES DMD DRD2 DSC2 DSP DYNC1H1 ECE1 EDN1 EDN3 EDNRA EDNRB EGF EGFR ELANE ELN EMD ENG ENPP1 EPO ERCC6 ESR1 ESR2 F2 F5 F7 F8 F9 FAS FBN1 FBN2 FGA FGF23 FGFR1 FGFR2 FGFR3 FLNA FLT1 FLT4 FMR1 FN1 FOXP3 G6PD GAA GATA4 GATA6 GBA1 GDNF GFAP GGT1 GH1 GHRL GJA1 GJB1 GLA GLI3 GNAS GP1BA HBA1 HBB HCN4 HEXA HFE HGF HLA-A HLA-B HLA-DQA1 HLA-DQB1 HLA-DRB1 HMGCR HMOX1 HRAS HSPD1 HSPG2 HTR2A HTT ICAM1 IFNG IGF1 IGF2 IL10 IL12B IL13 IL17A IL18 IL1B IL1RN IL2 IL23R IL2RA IL4 IL6 INS INSR ITGB3 JAG1 JAK2 JUP KCNH2 KCNJ5 KCNQ1 KIT KRAS LAMP2 LCAT LDB3 LDLR LEP LEPR LIPA LIPC LMNA LOX LPA LPL LRP1 LRP5 LRRK2 LTA MAPK1 MAPT MBL2 MECP2 MED12 MEFV MEN1 MGP MME MMP1 MMP2 MMP3 MMP9 MPO MPZ MT-CO1 MTHFR MTOR MTR MUC1 MYBPC3 MYC MYH11 MYH6 MYH7 MYLK NAGLU NDP NF1 NGF NKX2-5 NLRP3 NOD2 NOS2 NOS3 NOTCH1 NOTCH3 NPC1 NPPA NPPB NR3C1 NR3C2 NTRK1 PCSK9 PDGFRB PIK3CA PKD1 PKD2 PKHD1 PLA2G7 PLAU PLG PLOD1 PMP22 POLG POMC PON1 PON2 PPARG PRKAG2 PRKCSH PRKG1 PRKN PRNP PRODH PROM1 PRTN3 PSAP PSEN1 PSEN2 PTEN PTGS2 PTH PTPN11 PTPN22 PYGM RBP4 REN RET RETN RUNX2 RYR1 RYR2 SCN5A SELE SELP SERPINA3 SERPINC1 SERPINE1 SHH SKI SLC17A5 SLC2A10 SLC6A3 SLC6A4 SMAD3 SMAD4 SMPD1 SNCA SOD1 SOD2 SOX10 SOX2 SPP1 STAT1 STAT3 SYP TBX1 TBX20 TBX5 TEK TERT TF TG TGFB1 TGFB2 TGFB3 TGFBR1 TGFBR2 TH THBD TLR2 TLR3 TLR4 TNF TNFRSF11A TNFRSF11B TNFRSF1A TNFRSF1B TNFSF11 TNNI3 TNNT2 TP53 TRPM4 TRPV4 TSC2 TSHR TTN TTR UMOD VCL VCP VDR VEGFA VHL VWF WT1 XDH
Column: table2.xlsx-Sheet1-Known_therapeutic_targets_collected_from_GeneCards
Caption: Click here for additional data file

Genes (677): AAAS ABCA1 ABCA4 ABCB1 ABCC6 ABCC8 ABCC9 ACADM ACADS ACE ACE2 ACP5 ACSL3 ACSL4 ACTA2 ACTC1 ADA ADAM10 ADAM17 ADAMTSL2 ADAP2 ADIPOQ ADK ADM ADM2 ADRA1A ADRA1B ADRA1D ADRA2B ADRB1 ADRB2 ADRB3 AGL AGT AGTR1 AGTR2 AIP AIRE AKT1 ALB ALDH18A1 ALDH2 ALOX5 ALOX5AP ANGPTL3 ANK2 ANKS6 APELA APOA1 APOA5 APOB APOBR APOC3 APOE APP AR ARID5A ARMS2 ARRB1 ARSA ASIP ATE1 ATM ATP5F1C ATP6V1A ATP6V1E1 ATP7B B2M B3GAT3 B4GALT7 BAG3 BANF1 BCAR1 BCHE BCL2 BDKRB2 BDNF BGN BMP1 BMP2 BMPR2 BRAF BRCA1 BRCA2 BRIP1 BSCL2 C3 CA1 CA12 CA14 CA2 CA3 CA4 CA5A CA5B CA6 CA7 CA9 CACNA1C CAPN10 CAPNS1 CASP8 CASR CAT CAV1 CAV3 CBS CCL2 CCM2 CCN2 CCND1 CCR5 CCR6 CD28 CD36 CD40 CD40LG CD47 CDH1 CDKN2A CELF2 CEP290 CETP CFAP418 CFAP53 CFC1 CFH CFTR CHD7 CHRD CHRM1 CHRM2 CHRNA2 CHRNA3 CHTOP CITED2 CMKLR1 COG2 COL15A1 COL18A1 COL1A1 COL1A2 COL21A1 COL2A1 COL3A1 COL4A1 COL5A1 COL5A2 COMT CP CPS1 CRH CRHR2 CRKL CRP CRYAA CRYAB CSNK2A1 CSRP3 CST3 CTLA4 CTNNB1 CTSD CX3CR1 CXCL12 CXCL8 CYBA CYBB CYP11B2 CYP17A1 CYP19A1 CYP21A2 CYP2C19 DAND5 DBH DES DMD DOCK6 DRD2 DRD3 DSC2 DSP DST DYNC1H1 DYNLL1 EBP ECE1 EDN1 EDN3 EDNRA EDNRB EFEMP2 EGF EGFL7 EGFR ELANE ELN ELOVL4 EMD ENG ENPP1 EPHB4 EPHB6 EPO EPOR ERCC3 ERCC6 ESR1 ESR2 ESS2 ESX1 EVC EVC2 F2 F2R F5 F7 F8 F9 FABP2 FABP4 FADD FADS1 FAS FBN1 FBN2 FBXW7 FFAR1 FGA FGB FGD6 FGF1 FGF23 FGFR1 FGFR2 FGFR3 FGG FLNA FLT1 FLT4 FMO3 FMR1 FN1 FOLH1 FOXC1 FOXC2 FOXF1 FOXO3 FOXP3 FUT2 G6PD GAA GABRA1 GABRA2 GABRA3 GABRA4 GABRA5 GABRA6 GABRB1 GABRB2 GABRB3 GABRD GABRE GABRG1 GABRG2 GABRG3 GABRP GABRQ GAS6 GATA4 GATA6 GBA1 GCKR GDF1 GDF15 GDNF GFAP GGT1 GH1 GHRHR GHRL GJA1 GJB1 GLA GLI3 GLRA1 GNAS GOT1 GP1BA GPC3 GPD1 GPX1 GTF2I GUSB HABP2 HBA1 HBB HBG2 HCCS HCN4 HEG1 HEXA HEY1 HEY2 HFE HGF HLA-A HLA-B HLA-DQA1 HLA-DQB1 HLA-DRB1 HMCN1 HMGCR HMOX1 HNRNPA1 HOXA1 HP HRAS HSD11B1 HSD17B7 HSPB7 HSPD1 HSPG2 HTR2A HTR2B HTR2C HTT ICAM1 IFNA1 IFNG IFT140 IGF1 IGF2 IGFBP7 IL10 IL11 IL12B IL13 IL17A IL18 IL1B IL1RN IL2 IL23R IL2RA IL4 IL6 IL6R INS INSR INVS IQCE IRS1 ISL1 ITGB1 ITGB3 ITPR2 JAG1 JAK2 JUP KAT6A KCNH2 KCNJ11 KCNJ2 KCNJ4 KCNJ5 KCNMA1 KCNQ1 KDR KIDINS220 KISS1R KIT KLF2 KLF5 KLK1 KRAS LAMA4 LAMP2 LCAT LDB3 LDLR LDLRAP1 LEP LEPR LIAS LIFR LIMA1 LIMK1 LIPA LIPC LIPG LMNA LOX LPA LPL LRP1 LRP5 LRRK2 LTA LTBP2 LTBP3 LTBP4 MAP3K3 MAPK1 MAPK11 MAPK12 MAPK13 MAPK14 MAPK7 MAPT MAS1 MBL2 MECP2 MED12 MEFV MEN1 MEOX2 MESP1 MFN2 MGP MKKS MKRN3 MME MMP1 MMP2 MMP3 MMP9 MPO MPZ MRTFB MT-CO1 MTHFR MTNR1B MTOR MTR MUC1 MYBPC3 MYC MYH11 MYH6 MYH7 MYLK MYPN NAA10 NAGLU NAT8 NCOA1 NCOA3 NDP NDUFA2 NEDD4L NEK8 NF1 NGF NKX2-5 NLN NLRP3 NOD2 NODAL NOS2 NOS3 NOTCH1 NOTCH2 NOTCH3 NPC1 NPHP3 NPPA NPPB NPPC NPR1 NPY NPY1R NR1H2 NR1H3 NR1I2 NR3C1 NR3C2 NRP1 NSD1 NSD2 NTF3 NTRK1 ODAD2 OLR1 OTUD6B OXT P2RY12 PAPPA PCSK9 PDGFB PDGFRB PIAS4 PIGN PIK3CA PIK3CG PKD1 PKD2 PKHD1 PLA2G2A PLA2G7 PLAU PLEKHA1 PLG PLOD1 PLXND1 PMP22 PNPLA2 POLG POMC POMT2 PON1 PON2 POU1F1 PPARA PPARD PPARG PPARGC1A PRDX2 PRKACA PRKAG2 PRKCA PRKCB PRKCH PRKCSH PRKG1 PRKN PRNP PRODH PROM1 PRRX1 PRTN3 PSAP PSEN1 PSEN2 PTEN PTGER1 PTGIR PTGIS PTGS1 PTGS2 PTH PTPN11 PTPN22 PTPRB PYGM RBP4 REN RERE RET RETN RIT1 RUNX2 RYR1 RYR2 S1PR1 S1PR2 SAA1 SCARB1 SCD SCN1B SCN2B SCN5A SCNN1B SDHA SELE SELENOS SELP SEMA3C SEPTIN8 SERPINA3 SERPINC1 SERPINE1 SF3B2 SH3PXD2B SHH SIN3A SKI SLC16A9 SLC17A5 SLC2A10 SLC2A9 SLC6A2 SLC6A3 SLC6A4 SLC8A1 SMAD3 SMAD4 SMAD6 SMPD1 SNCA SOD1 SOD2 SOX10 SOX18 SOX2 SPP1 SPRY1 SQLE SST STAT1 STAT3 SYK SYP TAC4 TAFAZZIN TBX1 TBX2 TBX20 TBX5 TBXA2R TBXAS1 TEK TENT5A TERT TET2 TF TFAP2B TG TGFB1 TGFB2 TGFB3 TGFBR1 TGFBR2 TH THBD THOP1 THRA TLL1 TLR2 TLR3 TLR4 TMEM88 TNF TNFRSF11A TNFRSF11B TNFRSF1A TNFRSF1B TNFSF11 TNNI3 TNNT2 TP53 TRIM72 TRNT1 TRPM4 TRPV1 TRPV4 TSC2 TSHR TSTD1 TTN TTR TUBB1 TYMS UCN3 UCP2 UGT1A1 UMOD UQCRC2 USP16 USP8 UTS2 UTS2R VAV3 VCL VCP VDR VEGFA VHL VLDLR VPS54 VWF WASF2 WASHC5 WFS1 WT1 XDH XPNPEP2
Column: table2.xlsx-Sheet1-Total_known_therapeutic_targets_of_cardiovascular_disease_after_eliminating_the_redundancy
Caption: Click here for additional data file

Paper: PMC7884818
